Paper: PMC10045457
Source: Rummagene, which extracts columns of genes from supplementary tables. Genes are given as human symbols even where the study used another organism, and not in the table's order.

Column: biomedicines-11-00722.nxml--Unnamed_5
Caption: retroviruses and double-stranded RNA (dsRNA) viruses, but also for a double-stranded DNA (dsDNA) virus (**Table 3**)  Sensitivity of animal viruses to NMD factorsAnti-ViralUPF1UPF2SMG5SMG6SMG7n.d. cUPF3B
Genes (6): SMG5, SMG6, SMG7, UPF1, UPF2, UPF3B
